Paper: PMC3632588
Gene lists read by software from the paper's tables and supplementary files (Rummagene). Names were converted to human gene symbols, whatever the organism studied; row order is not kept.

Column: pone.0061353.s006.docx-0-Symbol
Caption: Biosystems using Platinum SYBR Green and qPCR SuperMix (Invitrogen). Primers sequences are listed in **Table S1**  QRT-PCR primers. (DOCX)  Click here for additional data file
Genes (9): CXCL11, ELN, IFIT1, MX1, PDGFB, SP1, STAT1, TCEAL1, ZMAT3
